Paper: PMC10651976
Gene lists read by software from the paper's tables and supplementary files (Rummagene). Names were converted to human gene symbols, whatever the organism studied; row order is not kept.

Column: CNS-29-3913-s001.xlsx-Table_S7-Unnamed_1
Caption: data using a brain volume sequence. For the detailed acquisition parameters, please see Table **S1**  Table S1. Table S2. Table S3. Table S4. Table S5. Table S6. Table S7. Table S8. Table S9. Table S10  Click here for additional data file
Genes (1505): A1BG ABCA5 ABCA6 ABCA9 ABCB7 ABCC12 ABCC8 ABCG4 ABHD6 ABLIM3 ABTB2 ACAN ACOT2 ACP1 ACSL4 ACSL6 ACTN4 ACTR10 ACTR3B ACVR1C ACVR2A ACYP2 ADAM22 ADAMTS13 ADAMTS3 ADCY7 ADCY9 ADGRB3 ADISSP ADM ADM5 ADRA1B ADSS1 ADTRP AFF1 AGO1 AHI1 AIF1 AIFM3 AK2 AKAP14 AKIRIN2 ALDH1A3 ALKAL2 ALOX5 ALPL ALX3 AMIGO2 AMMECR1 ANK1 ANK3 ANKH ANKRD13A ANKRD29 ANKRD34C ANKRD37 ANKRD6 ANKRD9 ANKS1A ANKS3 ANKS6 ANO3 ANXA8L1 AOPEP AP2A2 AP3M2 AP3S1 APBB1IP APIP APOC1 APOL2 AQP9 AR ARC ARHGAP12 ARHGAP28 ARHGAP4 ARHGAP6 ARHGAP9 ARHGDIA ARHGDIG ARHGEF10L ARHGEF17 ARHGEF18 ARID5B ARIH2 ARK2C ARL10 ARL13B ARL15 ARL16 ARL3 ARL4C ARMC10 ARMCX2 ARPP19 ASB1 ASB13 ASCL2 ASH2L ASPNAT ASS1 ASTN1 ASTN2 ASXL3 ATG16L1 ATOH7 ATOSA ATOX1 ATP10A ATP13A3 ATP1B1 ATP1B3 ATP2B2 ATP2B3 ATP2B4 ATP4A ATP6V1C1 ATP8B1 ATP8B2 ATRNL1 ATXN7L2 B3GALNT1 B3GALT6 B3GNT4 B3GNT9 B4GALT2 B9D1 BABAM2 BAIAP3 BAK1 BATF3 BCAT1 BCKDK BCL3 BCO2 BEND6 BFSP1 BHLHE40 BHLHE41 BICRAL BIRC3 BLNK BORCS7 BRSK2 BTN2A2 BYSL C11orf97 C17orf75 C1QA C1QB C1QL3 C1R C1RL C1S C1orf50 C2orf69 C2orf80 C3 C3orf18 C4orf33 C6orf47 C9orf72 CA10 CA11 CABP1 CABYR CACNA1H CACNA2D2 CACNB4 CACNG3 CADPS2 CALB1 CALHM6 CALM3 CAMK2D CAMK2G CAMK4 CAMKV CAPN12 CAPN15 CARD9 CARTPT CASK CAST CATSPER2 CBLN1 CBX7 CCBE1 CCDC177 CCDC186 CCDC39 CCDC68 CCDC78 CCDC90B CCKBR CCL27 CCL28 CCN3 CCNI CCR1 CD24 CD33 CD53 CD6 CD83 CD99L2 CDADC1 CDH4 CDH8 CDH9 CDKN1B CDKN2D CDR2L CDS1 CEACAM19 CEBPA CENATAC CEP15 CEP152 CEP83 CETN2 CFAP251 CFAP90 CFD CFL2 CGREF1 CHCHD6 CHGA CHID1 CHL1 CHMP1A CHRD CHST1 CIB1 CKMT1B CLCN2 CLDN5 CLEC16A CLEC4G CLIP4 CLK3 CLXN CMAS CMSS1 CMTM8 CMYA5 CNIH2 CNR1 CNTLN CNTN1 CNTN3 COCH COG1 COL10A1 COL7A1 COPS4 CORO1A CORO6 CORO7 COX7A1 CPAMD8 CPLX1 CPLX3 CPNE5 CPNE6 CPNE7 CPNE8 CPT1B CRABP1 CREM CRIP2 CRISPLD1 CRMP1 CRTAC1 CRYM CSDC2 CSF1R CTIF CTNND2 CTSC CTSZ CTTNBP2 CTXN1 CUX1 CX3CR1 CXorf49B CYB5D2 CYB5R1 CYB5R4 CYBB CYP26A1 CYP46A1 CYRIA CYS1 CYTH4 DACH2 DACT1 DAPL1 DAW1 DCAF5 DCAKD DCBLD2 DCLK2 DCPS DCUN1D2 DDA1 DDAH1 DDN DDRGK1 DDX10 DDX11 DDX39A DDX54 DENND1B DENND1C DENND2C DENND4B DENND4C DENND6A DEXI DGCR8 DGKB DHDH DHRS2 DHRS9 DHX35 DHX58 DIAPH2 DIRAS1 DIRAS3 DLC1 DLL3 DMKN DMRTC1B DMWD DNAH14 DNAH5 DNAH6 DNAJA4 DNAJC4 DND1 DOC2A DOC2B DOK3 DOK6 DOT1L DPF1 DPP10 DPP8 DPYSL3 DRAXIN DSCAML1 DSCC1 DTNBP1 DTWD2 DTX3 DUT DYDC2 DYNLT5 DYRK2 E2F3 E2F5 ECHDC3 ECM1 EDNRA EEF2K EEIG2 EEPD1 EFHC2 EFNB2 EFNB3 EHBP1L1 EHD2 EHMT1 EIF4E1B EIF5A2 ELL3 ELMOD3 ELOVL4 ELOVL7 EMB EMCN EMILIN2 EMILIN3 EML2 EMX1 ENC1 ENOX1 ENTPD4 EPB41 EPB41L4B EPHA5 EPN3 EPOP ERC2 ERCC5 ERICH5 ERLIN1 ERRFI1 ESAM ESRRA ESRRG ETNPPL EXOC6 EYA4 F12 FABP3 FABP7 FADS3 FAM110A FAM110C FAM120AOS FAM131B FAM133B FAM149A FAM171B FAM216A FAM217B FAM43A FAM47E FAM76B FAM78A FAM78B FARP1 FASTKD1 FBLN7 FBN1 FBXO2 FBXO32 FBXO33 FGD3 FGD5 FGF9 FGGY FGR FILIP1 FILIP1L FKBP1A FKBP1B FKBP5 FLRT2 FLT3 FMN1 FMN2 FNBP1L FNDC4 FNDC5 FOLR2 FOSB FOSL2 FOXN3 FOXO3 FOXQ1 FOXRED2 FRAT1 FREM3 FRMD5 FRMPD2 FSTL1 FSTL5 FUOM FXYD6 FYB1 FZD1 FZD4 FZD6 G0S2 GABBR1 GABRA2 GABRA3 GABRA5 GABRB1 GABRB3 GABRE GABRG1 GADD45B GALNT14 GALNT18 GALNTL5 GAP43 GARIN1B GAS2 GCNT1 GDA GFPT2 GFRA1 GFRA2 GGCT GHR GIGYF1 GIT2 GK GLCCI1 GLIS1 GLOD4 GLRA2 GLRA3 GLS2 GLT8D2 GMFB GMFG GMPR GNAS GNB2 GNB4 GNG10 GNG2 GNG4 GNPTG GNRH1 GOLGA7B GOLM1 GOLT1A GOSR2 GPAT3 GPC4 GPD2 GPM6A GPNMB GPR108 GPR150 GPR160 GPR161 GPR34 GPR68 GPR88 GPRIN1 GPRIN2 GRIA1 GRID2 GRIK2 GRIN3A GRM1 GRM8 GSE1 GSG1 GSKIP GSS GSTK1 GSTM3 GSTT1 GTF2F2 GTF2H5 GTF3C6 GUCY1A1 GULP1 GYPE H2BC12 HACD4 HAGHL HAPLN4 HBQ1 HCN1 HCN2 HCST HDAC4 HDC HECTD2 HECW1 HERPUD1 HES4 HES6 HHIPL1 HMBS HMGCR HNRNPC HNRNPH1 HOMER3 HOPX HPCA HPCAL1 HPCAL4 HR HRAS HRC HRH1 HS3ST1 HS3ST5 HSBP1 HSD11B1 HSD11B1L HSF4 HSPA4L HSPB2 HSPBAP1 HTR1A HTR1F HTR2C ICAM5 IDE IER2 IFFO1 IFI27 IFI27L2 IFNLR1 IFT22 IFT25 IGF1 IGFBP2 IGSF22 IKBKB IL10RA IL12RB2 IL13RA2 IL17RC IL1B IL33 IL34 IL6R IL6ST IL7R IMPA1 IMPACT INA INHBA INPP5A INSR INTS8 INTS9 IQCJ IQSEC3 ISG15 ISOC1 ITGA11 ITM2A ITPK1 ITPKC ITPR1 JAK2 JAKMIP3 JDP2 JPT1 KANK4 KBTBD2 KCNA1 KCNA2 KCNA3 KCNA5 KCNAB3 KCNC1 KCNG1 KCNG3 KCNH6 KCNH7 KCNK12 KCNK2 KCNMB4 KCNN3 KCNN4 KCNQ5 KCNS1 KCNT1 KCTD12 KCTD4 KCTD9 KDM7A KIAA1614 KIF21B KIRREL2 KIRREL3 KLF10 KLF12 KLF2 KLF8 KLF9 KLHDC8B KLHL20 KLHL21 KLHL24 KLHL35 KLK10 KLK5 KLK7 KNG1 KRABD3 KREMEN1 KRI1 KYAT1 L2HGDH L3MBTL4 LAG3 LAMA4 LAMB1 LAMC1 LAPTM4B LARGE1 LAT LCA5 LCP1 LDAF1 LDHD LEAP2 LEF1 LEPROTL1 LGI3 LIN9 LMLN LMO1 LMO2 LMO3 LOC728392 LOXL1 LRCH1 LRPAP1 LRRC2 LRRC36 LRRC38 LRRC3B LRRC4 LRRC49 LRRC56 LRRC7 LRRC73 LRRFIP1 LRRK2 LRRN2 LRRTM4 LSM3 LSM4 LST1 LTBP4 LY6H LYN LYPD5 LYPD8 LYRM9 LYSMD4 LYZL4 MACROD2 MADCAM1 MAGED4 MAGED4B MAGEH1 MAGEL2 MAML1 MAN1A1 MANEAL MAOB MAP2K3 MAP3K14 MAP3K3 MAP3K6 MAP9 MAPK1 MAPK3 MARCKS MAST3 MAST4 MAT2A MATK MAX MBD3 MBNL2 MC1R MCF2 MCF2L MCTS1 MCUB MCUR1 MDGA1 ME1 ME3 MEA1 MED11 MEDAG MEPE MESP1 METAP2 METTL24 METTL25B MGARP MGST1 MGST2 MICA MINAR1 MINDY4 MITF MIX23 MKLN1 MKNK2 MLIP MLLT10 MMD MMP15 MOB1B MPC1 MPP1 MPV17L2 MRAS MREG MRGPRF MRNIP MRRF MRTFB MSRB3 MTA3 MTAP MTCL1 MTUS2 MUC20 MX1 MXI1 MYB MYBPC1 MYC MYH7 MYH7B MYL5 MYLK MYLK2 MYO15A MYO19 MYRIP NAAA NAALAD2 NABP1 NAGK NANOS1 NAV3 NBDY NBL1 NCAM2 NCOA3 NCOR2 NDRG3 NDUFAF8 NDUFC2 NEB NECAB2 NEDD4L NEFH NEFM NEIL1 NEK2 NELFA NELL2 NEURL1B NEUROD6 NEXN NFIC NFIL3 NFIX NFKB1 NFKBIA NFKBIZ NHLRC1 NIPAL2 NISCH NIT2 NKAIN2 NKAIN3 NKAIN4 NKX3-1 NKX6-3 NLE1 NNAT NOL4 NOP53 NOPCHAP1 NOSTRIN NPIPB3 NPPA NPTX2 NPTXR NPY1R NPY5R NR1D2 NR2C1 NR3C1 NR3C2 NR4A3 NREP NRG2 NRIP2 NSFL1C NT5DC1 NT5DC3 NT5M NTSR1 NUB1 NUDT10 NUDT11 NUDT14 NUDT18 NUDT2 NUDT22 NUDT4 NUDT5 NUDT8 NWD2 OCA2 OGG1 OLFM3 ONECUT1 OPRM1 OR14I1 OSBP2 OSBPL1A OSBPL2 OSBPL3 OSBPL5 OSBPL6 OSGEPL1 OSR1 OST4 OTUB2 OVGP1 OXCT1 P2RX5 P2RX6 P2RY12 P2RY13 P2RY6 PACRG PAG1 PAK3 PANK1 PANX2 PARP3 PASK PC PCBD1 PCDH19 PCDH20 PCDH7 PCDHGA3 PCED1B PCNT PCP4 PCP4L1 PCSK1 PCSK5 PDE2A PDE4A PDK2 PDP1 PEA15 PECR PELI3 PEPD PFKFB2 PGA3 PGGT1B PGM2L1 PHF20L1 PHKA2 PHLDB2 PHYH PIAS2 PID1 PIF1 PIK3R3 PIM1 PIM3 PJVK PKD1 PKD2 PKD2L1 PKIA PKIB PKNOX2 PLA2R1 PLAAT1 PLAAT5 PLAGL1 PLB1 PLCB1 PLCB2 PLCB4 PLCD4 PLCXD1 PLEKHA6 PLEKHF1 PLEKHH3 PLEKHM1 PLEKHM2 PLPP1 PLXDC1 PLXNC1 PMEPA1 PNCK PNKD PNMT POLE4 POMC POU3F1 POU3F3 POU6F1 PPARD PPARGC1A PPARGC1B PPEF1 PPIL6 PPM1M PPP1R14C PPP1R16B PPP1R1A PPP1R3B PPP4R4 PPTC7 PRIM1 PRKCB PRKCD PRKCG PRMT6 PRMT7 PRNP PRPH2 PRR16 PRR5 PRRT3 PRSS35 PSORS1C1 PTCHD1 PTER PTGER3 PTGER4 PTGR3 PTH1R PTHLH PTPN2 PTPN3 PTPRA PTPRF PTPRR PTRH1 PVALB PWWP3B PXYLP1 PYCR1 PYCR3 PYDC1 PYGL QRFPR RAB11FIP3 RAB27B RAB32 RAB36 RAB37 RABEP2 RAC2 RAD54B RADIL RADX RAE1 RALB RAMP3 RAP2B RAPGEF4 RASAL1 RASAL3 RASGEF1C RASL10A RASL11B RASSF4 RASSF8 RAVER2 RBBP7 RBM4B RBMS1 RBP4 RCAN2 RCC2 RCL1 RCN1 RELL2 RELT REPIN1 RERGL RESF1 RET RFK RFPL2 RFX5 RGMB RGS10 RGS14 RGS18 RGS20 RGS22 RGS4 RHBDD2 RHBDL3 RHOBTB1 RHOQ RIC8A RIIAD1 RILP RILPL2 RIMBP2 RIMBP3B RIMKLA RIOX2 RIPK2 RIPOR2 RMI2 RMP64 RNASE6 RNASEH2A RNASET2 RNF113A RNF150 RNF157 RNF220 RNF7 ROBO1 RORA RORB RPA2 RPGR RPL12 RPL39L RPS6KA3 RRAGB RRP7A RS1 RSAD1 RSAD2 RSKR RSPH1 RSPH9 RSPO3 RTBDN RTL6 RTN4RL1 RTN4RL2 RTP1 RUSF1 RWDD1 S100Z SAMD9 SANBR SARNP SCAPER SCARA5 SCGN SCN1A SCN1B SCN3A SCN3B SCN4B SCN9A SCPEP1 SCRT1 SCX SDSL SEC14L1 SEC14L5 SEMA3D SEMA4A SEMA4C SEMA4F SEMA6D SEMA7A SENP7 SERPINB9 SERPINF1 SERTAD4 SERTM1 SETD7 SFTPD SH2D5 SH3BGRL SH3RF1 SH3RF2 SHD SHISAL1 SIDT1 SIL1 SKAP2 SKIDA1 SLA SLC16A2 SLC16A6 SLC17A8 SLC19A2 SLC24A2 SLC25A12 SLC25A17 SLC25A37 SLC26A11 SLC26A4 SLC26A6 SLC29A3 SLC2A1 SLC2A5 SLC30A3 SLC35A4 SLC38A1 SLC38A11 SLC38A2 SLC38A5 SLC39A13 SLC39A14 SLC39A8 SLC46A3 SLC47A1 SLC5A6 SLC6A6 SLC7A4 SLC7A8 SLC8A1 SLC8A2 SLC9A5 SLCO4A1 SLFN5 SLIT1 SLIT3 SLITRK3 SMAD2 SMAD3 SMAD7 SMARCD2 SMARCD3 SMCO4 SMIM29 SMOC2 SNAPC5 SNCA SNCG SNRNP27 SNRNP35 SNX7 SOAT1 SOHLH1 SORBS1 SORBS2 SORBS3 SORT1 SOWAHA SOX11 SOX17 SOX4 SP5 SPACA6 SPAG4 SPAG8 SPARCL1 SPART SPATA33 SPATC1L SPHK2 SPINK8 SPMIP2 SPNS2 SPON2 SPRN SPSB1 SPTB SRA1 SRARP SRRD SSH3 SST SSTR1 SSTR2 ST3GAL6 ST6GALNAC1 ST6GALNAC5 ST8SIA1 STAC2 STARD5 STARD9 STAU2 STK25 STK32C STK36 STK40 STN1 STOML1 STPG1 STRADA STRBP STRC STUM STX1A STYK1 SUB1 SULF2 SUMF1 SUMO3 SUSD1 SUSD3 SV2A SV2C SVOP SYCP2 SYN2 SYNE4 SYNPR SYT12 SYT17 SYT2 SYTL2 SZT2 TADA2B TAF1C TAF9B TAFA1 TANC1 TAP1 TBC1D16 TBC1D19 TBC1D24 TBC1D26 TBC1D30 TBC1D4 TBC1D8 TBCE TBR1 TCEA3 TCF7L2 TDRD3 TDRD9 TDRKH TENM3 TEPSIN TFPT TG TGM1 THAP10 THEMIS2 THRA THRB THSD4 THTPA TIAM2 TICAM1 TIFA TIMM10 TIPE2 TKFC TLE2 TLL1 TLN2 TM2D3 TMCC2 TMEFF2 TMEM108 TMEM127 TMEM130 TMEM132A TMEM132C TMEM132E TMEM145 TMEM14C TMEM158 TMEM164 TMEM17 TMEM176B TMEM200A TMEM204 TMEM223 TMEM255B TMEM263 TMEM54 TMEM59L TMEM81 TMEM86B TMEM88 TMSB10 TNFRSF11A TNFRSF25 TNIP1 TNNI3 TNNT1 TNXB TOM1L1 TOX3 TP53I11 TPCN1 TRABD TRAK2 TRAPPC2L TRERF1 TRIM22 TRIM24 TRIM26 TRIM27 TRIM35 TRIM36 TRIM52 TRMT10A TRMT61B TRPC3 TRPM3 TRPT1 TRPV2 TSPAN14 TSPAN33 TSPAN9 TSPOAP1 TTC22 TTC39A TTC39B TTC39C TTPAL TUBB TUBB2A TUBB8 TUBD1 TUSC3 TWNK TXLNB TXN TXNL4A TYRO3 TYRP1 TYW5 U2AF1 UBL3 UBXN8 UCHL3 UCP3 UFC1 UIMC1 ULK3 UNC13C UPF3A UPP1 UQCC6 URM1 USF2 USP13 USP45 UTRN VAMP1 VASH2 VAV1 VAV3 VCPIP1 VEZT VILL VIPR2 VIT VOPP1 VPS37D VPS54 VSIG4 VSTM1 VSTM2L VXN WASHC4 WBP11 WDFY4 WDR54 WDR6 WDR86 WDR90 WFS1 WIPI1 WNT10B WNT3 WSB2 WTAP XYLT1 XYLT2 YJEFN3 YJU2B YPEL1 YWHAH YWHAZ ZBED1 ZBED5 ZBTB1 ZBTB21 ZBTB34 ZBTB7A ZCCHC12 ZCCHC17 ZCCHC18 ZCCHC8 ZDHHC12 ZDHHC2 ZDHHC20 ZFHX2 ZFYVE19 ZFYVE27 ZFYVE28 ZMAT4 ZNF226 ZNF250 ZNF268 ZNF333 ZNF350 ZNF362 ZNF365 ZNF385A ZNF385D ZNF398 ZNF436 ZNF598 ZNF630 ZNF692 ZNF706 ZNF727 ZNF831 ZNRD2 ZNRF1 ZRANB3 ZSCAN18 ZSCAN9 ZSWIM4 ZYX

Column: CNS-29-3913-s001.xlsx-Table_S10-Unnamed_1
Genes (626): ABCC8 ABLIM2 ACAN ACSL4 ACVR1C ACYP2 ADAM22 ADAMTS3 ADRA1D AGO1 AHI1 AIFM3 AKAP14 ALDH1A3 ALKAL2 AMIGO2 ANK1 ANKH ANKRD29 ANKRD37 ANKRD6 ANKRD9 ANKS1A ANKS3 ANO3 ANXA8L1 AP2A2 AP3S1 APOL2 AR ARHGAP28 ARHGAP9 ARHGDIA ARHGEF10L ARL4C ARMCX2 ASB13 ASCL2 ASPNAT ATG16L1 ATOH7 ATP2B4 ATP4A ATP6V1C1 ATRNL1 B4GALT2 B9D1 BAIAP3 BATF3 BEND6 BHLHE40 BIRC3 BMS1 C11orf97 C1QL3 C1RL C1S C4orf33 C6orf47 CA10 CABP1 CACNA1H CACNA2D2 CACNG3 CADPS2 CALM3 CAMK2D CAMK2G CAMKV CAPN15 CBLN2 CBX7 CCBE1 CCDC146 CCDC177 CCDC39 CCDC90B CCN3 CCNB1IP1 CCNI CD24 CDC42EP3 CDH7 CDH8 CDH9 CDR2L CDS1 CFAP251 CFD CHGA CHID1 CHMP1A CKMT1B CLEC16A CLGN CLXN CMYA5 CNR1 CNTN1 COCH COL5A1 COL5A2 CORO6 COX7A1 CPAMD8 CPAP CPLX1 CPLX3 CPNE6 CPNE7 CPT1B CRABP1 CSDC2 CTIF CTNNAL1 CTSC CTSZ CTXN1 CTXN3 CYB5R4 DACH2 DACT1 DAPL1 DCBLD2 DCPH1 DCUN1D2 DENND1B DENND2D DEXI DGCR8 DHX35 DIAPH2 DMKN DNAH5 DNAJA4 DNAJC4 DND1 DOC2B DOK6 DPYSL3 DYDC2 DYNLT5 DYRK2 DYRK3 ECHDC3 ECM1 EDNRB EEIG2 EEPD1 EFHC2 EFNB3 EIF4E1B EIF5A2 EPB41 EPN3 ERC2 ERICH5 ESRRA ESRRG ETNPPL EXOC6 EYA4 F12 FABP7 FAM110C FAM131B FAM171B FAM216A FAM43A FAM78A FARP1 FBLN7 FBXO2 FBXO32 FBXO33 FGF18 FGF9 FILIP1 FKBP1A FKBP1B FLT3 FMN1 FNBP1L FNDC4 FNDC5 FOXN3 FRAT1 FRAT2 FSTL1 FZD1 GABRA3 GABRA5 GABRB1 GARIN1B GAS2 GDA GGCT GIT2 GLCCI1 GLRA2 GLRA3 GLS2 GMFB GNB4 GNG2 GNG4 GPAT3 GPC4 GPR160 GPR161 GPR68 GPR88 GPX3 GRIA1 GRIN3A GSDMB GSG1 GSKIP GSS GSTT1 H2BC12 HAPLN4 HBQ1 HES6 HMGCR HMGCS1 HPCAL4 HR HS3ST1 HSPA4L HSPBAP1 HTR1A HTR1F ICA1 IFFO1 IFI27L2 IFNLR1 IFT22 IFT54 IL13RA2 INSM2 INTS8 IQSEC3 ISOC1 ITGA11 ITPR1 JDP2 JPT1 KCNA1 KCNA3 KCNA5 KCNAB3 KCNC1 KCNG1 KCNG3 KCNH6 KCNMB4 KCNS1 KCNT1 KCTD12 KCTD4 KCTD9 KDF1 KIRREL2 KLF12 KLF8 KLF9 KLHDC8B KLK10 KLK7 KRABD3 KREMEN1 L2HGDH LAG3 LAMA2 LAPTM4B LARGE1 LCP2 LDAF1 LDHD LEPROTL1 LGALS1 LIN9 LMO3 LOXL1 LRCH1 LRRC36 LRRC3B LRRC4 LRRC49 LRRC56 LTB LXN LY6H LYPD5 LYPD8 LYSMD4 LYZL4 MADCAM1 MAN1A1 MAP3K6 MAST4 MAT2B MBD3 MBOAT2 MC1R MCF2 MCF2L MCUB MDGA1 MESP1 MET METTL24 MGST1 MGST2 MIX23 MKNK2 MLLT10 MMD MOB1B MPC1 MPP1 MPV17L2 MRTFB MTCL1 MYADM MYB MYC MYH7B MYO15A MYO19 NAAA NCOA3 NEB NECAB2 NECAB3 NEK2 NFIC NFIL3 NIPAL2 NIT2 NKAIN2 NKAIN4 NKX1-2 NKX3-1 NKX6-3 NOP53 NOXO1 NPY1R NR2C1 NR3C1 NREP NSFL1C NSMAF NT5DC3 NT5M NTSR1 NUB1 NUDT11 NUDT14 NUPR1 ONECUT2 OPRK1 OPRM1 OSBPL6 OVGP1 P2RX6 PAG1 PANX2 PCBD1 PCDH20 PCED1B PCGF1 PCNT PCSK1 PCSK5 PDE2A PDE4A PDIA5 PDYN PEA15 PELI3 PGA3 PGM2L1 PHYH PID1 PIF1 PIM1 PIM3 PJVK PKIA PKNOX2 PLA2R1 PLAGL1 PLCB4 PLCD4 PLEKHH3 PLEKHM2 PLXDC1 PLXNC1 PNCK PNKD PNMT PNPLA3 POU6F1 PPARGC1A PPEF1 PPIL3 PPM1M PPP4R4 PPTC7 PRIM1 PRKCD PRKCG PRMT7 PRPH2 PRR5 PRSS35 PTCHD1 PTGER3 PTGER4 PTGR3 PTPRA PTPRF PVALB PWWP3B PYCR3 PYDC1 QRFPR RAB27B RAB36 RAB37 RAD54B RADX RAP2B RASAL1 RASD2 RASGEF1C RASL11B RASSF4 RBMS1 RBP4 RCAN2 RELL2 REPIN1 RERG RET RFPL2 RFX5 RHBDD2 RHBDL3 RIC8A RIIAD1 RILP RILPL2 RIMKLA RIOX2 RIPOR2 RMP64 RNF113A RNF150 RNF157 RORA RORB RPGR RRP7A RSKR RSPH9 RTN4RL2 SCARA5 SCN1A SCN1B SCN3B SCN4B SCN9A SCPEP1 SCRT1 SEMA3D SEMA4F SEMA6D SEMA7A SERPINB9 SERTAD4 SH3BGRL SH3BGRL3 SH3RF1 SH3RF2 SHD SHISAL1 SKIDA1 SLA SLC16A2 SLC16A6 SLC17A8 SLC19A2 SLC24A2 SLC25A12 SLC25A37 SLC26A11 SLC35A4 SLC39A13 SLC47A1 SLC5A6 SLC7A4 SLIT1 SMCO4 SNX7 SOHLH1 SORBS3 SOWAHA SPACA6 SPAG4 SPAG5 SQLE SRA1 SSTR1 ST3GAL6 ST6GALNAC5 ST8SIA1 STAC2 STARD5 STPG1 STRBP STUM STX8 SULF2 SUMF1 SUSD1 SV2C SVOP SYCP2 SYNE4 SYNPR SYT12 SYT17 SYT2 TBC1D16 TBC1D4 TBCE TCF7L2 TCHH TDRD1 TDRD3 TDRD9 TGFBI THAP10 TIFA TKFC TLE1 TLE2 TLN2 TM2D3 TMEFF2 TMEM127 TMEM145 TMEM14C TMEM158 TMEM200A TMEM263 TMEM86B TMSB10 TMTC1 TNFRSF11A TNNC2 TNNT2 TNXB TOM1L1 TPBG TRIM27 TRIM36 TRIM7 TRMT11 TRMT61B TRPC3 TRPM3 TSLIG1 TSPAN9 TTC22 TTC39B TTC39C TUBB2A TUBB8 TUBD1 TYRO3 UCP3 UHMK1 UPP1 URM1 USF2 USP13 USP45 UTRN VAMP1 VAT1 VAV3 VCPIP1 VEZT VIT VXN WDR19 WDR86 WDR97 WNT10B XYLT1 XYLT2 YPEL1 ZBBX ZBED5 ZBTB16 ZBTB21 ZCCHC12 ZCCHC17 ZCCHC18 ZFYVE28 ZMAT4 ZNF165 ZNF226 ZNF268 ZNF362 ZNF385D ZNF487 ZNF630 ZNF831 ZSCAN18 ZSCAN9 ZYX
